Gene lists read by software from the paper's tables and supplementary files (Rummagene). Names were converted to human gene symbols, whatever the organism studied; row order is not kept.

Genes (34): TNFSF18, CXCL3, IL1A, IL7, WNT5A, CNIH4, TNFSF15, AIMP1, THPO, TNFSF9, CXCL8, WNT1, CSF2, CMTM6, TNF, GDF11, IL1RN, IL23A, STAT3, IL6, TIMP1, CLCF1, IL24, CCL3, CCL2, PF4, GDF5, GRN, INHBA, IL33, IL11, BMP1, MIF, CXCL5
Column: IJC-145-3376-s002.doc-1-Gene
Caption: determine JAK1 and JAK2 mRNA expression levels, we used probes as depicted in Table **S1**  Table S1. Probeset‐IDs‐GSE75037 Table S2. Probeset‐IDs‐Cytokines‐Chemokines Table S3. Genotyping primers Table S4. Quantitative PCR analysis primers Table S5. Antibodies for Flow Cytometric analysis  Click here for additional data file

Paper: PMC6856680
